Paper: PMC4130608
Gene lists read by software from the paper's tables and supplementary files (Rummagene). Names were converted to human gene symbols, whatever the organism studied; row order is not kept.

Column: pone.0104826.s001.docx-0-Gene_name
Caption: and covering exon-exon junctions were designed with primerBLAST. The primer sequences are presented in **Table S1**  Primer Sequences for qPCR assays. (DOCX)  Click here for additional data file
Genes (10): ABHD5, ACTB, CD34, DES, G0S2, KRT7, LIPE, LPL, PLIN1, PNPLA2
